Gene lists read by software from the paper's tables and supplementary files (Rummagene). Names were converted to human gene symbols, whatever the organism studied; row order is not kept.

Genes (193): ILRUN, HNF1A, KAT5, GPR146, RMC1, PHLDB1, IRS1, SNX13, CTF1, ADH5, TRIM66, ADCY3, HPR, LINGO2, RALYL, KCNK3, ZNF648, LRP1, DMXL2, POC5, RSPO3, LMX1B, NT5C2, SEC16B, CCDC171, HBS1L, LRP4, ERBB4, MLXIPL, LRP1B, PTBP2, AKR1C4, CMTM6, QPCTL, MYLIP, CMIP, NYNRIN, PLEC, GNPDA2, PEPD, HAS1, HIF1AN, APOB, TIMD4, TOM1, UBE2E3, GSK3B, STXBP6, ERGIC3, FOXO3, ELAVL4, PDE3A, FTO, CADM1, LILRA3, LCAT, MTCH2, NEGR1, CADM2, ATG7, ETV5, NLRC3, OSBPL7, RBM5, COBLL1, TRPS1, CYP7A1, ST3GAL4, HIP1, DAGLB, GCKR, CSNK1G3, TMEM18, APOE, DLG4, HMGCR, NAV1, CLIP1, OLFM4, AMPD3, RABEP1, FUBP1, IRF2BP2, ABCA1, MTIF3, TOMM40, TMEM176A, GRP, BRCA2, LIPG, EHBP1, PDXDC1, ANGPTL1, PCSK9, FHIT, TRIB1, ATP2A1, HNF4G, SORT1, LIPC, ACAD11, KLF14, PGPEP1, ABCA8, FN1, SBNO1, IKZF1, PPP1R3B, KLHL8, SMIM20, MET, STARD3, JMJD1C, BRAP, SBK1, MSL2, NRXN3, ASAP3, SNX5, LDLRAP1, RPTOR, NAT2, EPB41L4B, CILP2, SOX17, BDNF, HHIP, MC4R, LDLR, BCDIN3D, TFAP2B, MAP3K1, RAF1, KCTD15, PPARA, NPC1L1, TLR4, GPAM, STAB1, SCARB2, ABCB11, CYP26A1, KAT8, MTARC1, CITED2, SCARB1, FAM13A, DNAH11, PRKD1, FAM117B, PLA2G6, PABPC4, KCNK17, UGT1A1, EVI5, MAFB, ARL15, INSR, ANGPTL3, PXK, APOA1, VLDLR, TCF7L2, FPGT-TNNI3K, LACTB, TOP1, SPTY2D1, FRK, SETD2, MVK, CETP, SPTLC3, PINX1, GPRC5B, PLTP, ZNF664, HSD17B12, AGBL4, PGS1, GALNT2, ZC3H4, MPP3, LPL, OR4C46, RARB, GBE1, MAP2K5, LRPAP1, ANGPTL4, TTC39B, LPA, PRKN, ANGPTL8
Column: pgen.1006812.s005.xlsx-S_Table_1-Unnamed_4
Caption: As shown in Table 1 (see also Fig 1A and **S1 Table**)  Detailed results for known BMI, LDL-C, HDL-C, TG and TC loci.(XLSX)  Click here for additional data file

Paper: PMC5489225
